Paper: PMC9085836
Gene lists read by software from the paper's tables and supplementary files (Rummagene). Names were converted to human gene symbols, whatever the organism studied; row order is not kept.

Column: 41467_2022_29868_MOESM11_ESM.xlsx-White_Summary-Unnamed_1; 41467_2022_29868_MOESM10_ESM.xlsx-Yellow_Summary-Unnamed_1
Caption: two out of three tGD(y1,w2) populations in the F15 (Supplementary Fig. 3, Supplementary Data **7**)  Supplementary Data 7
Genes (13): ACKR2, C2, C3, C4A, C5, C6, C7, C9, CENPX, DIO2, DIO3, MAB21L3, UBA7

Column: 41467_2022_29868_MOESM9_ESM.xlsx-Fig_4_-_Comparison_of_bottles-Unnamed_1; 41467_2022_29868_MOESM9_ESM.xlsx-Fig_4_-_Comparison_of_bottles-Unnamed_11
Caption: GenBank database. GenBank accession numbers for the deposited plasmids are the following: pVG182 vasa-Cas9 (MN**5**)  Supplementary Data 5
Genes (10): ATP5PF, F10, F11, F12, F2, F3, F5, F7, F8, F9
